Paper: PMC8119070
Gene lists read by software from the paper's tables and supplementary files (Rummagene). Names were converted to human gene symbols, whatever the organism studied; row order is not kept.

Column: 2433-3298-4-2-0099.nxml--Gene_name
Caption: CYP3A4, CYP3A5 with therapeutic efficacy or adverse events (Figure 2) (81). As shown in **Table 5**  Genetic Polymorphisms Associated with the Outcome of Taxane Treatment for Castration-Resistant Prostate CancerCYP1B1ABCB1ABCB11ABCG2ESR1GSTP1SLC5A6VEGFA
Genes (8): ABCB1 ABCB11 ABCG2 CYP1B1 ESR1 GSTP1 SLC5A6 VEGFA
